Paper: PMC8749978
Gene lists read by software from the paper's tables and supplementary files (Rummagene). Names were converted to human gene symbols, whatever the organism studied; row order is not kept.

Column: cells-11-00117.nxml--Genes
Caption: MCF-7. Moreover, it revealed that p53 of MFUM-BrTNBC-1 is also of the wild type (**Table 2**)  Deleterious mutations in MFUM-BrTNBC-1, MCF-7, MDA-MB-453 and MDA-MB-231p53KRASBRAFXPCARID1ANRBP1AKT3PIK3CANFE2L2/NRF2GATA3CDKN2A
Genes (9): AKT3, ARID1A, BRAF, CDKN2A, GATA3, KRAS, NRBP1, PIK3CA, XPC
